Paper: PMC10956560
Source: Rummagene, which extracts columns of genes from supplementary tables. Genes are given as human symbols even where the study used another organism, and not in the table's order.

Column: JRMS-29-4.nxml-Supplementary_Table_1-Gene
Genes (16): AKT1, APC, BRAF, ERBB4, FBXW7, FGFR1, FGFR3, KIT, KRAS, MET, NRAS, PIK3CA, SMAD4, SMO, STK11, TP53
